Paper: PMC13575034
Source: Rummagene, which extracts columns of genes from supplementary tables. Genes are given as human symbols even where the study used another organism, and not in the table's order.

Column: 40487_2026_453_MOESM1_ESM.pdf-2-Actionable_Biomarker; 40487_2026_453_MOESM1_ESM.pdf-5-Actionable_Biomarker; 40487_2026_453_MOESM1_ESM.pdf-11-Actionable_Biomarker; 40487_2026_453_MOESM1_ESM.pdf-14-Actionable_Biomarker; 40487_2026_453_MOESM1_ESM.pdf-17-Actionable
Genes (25): KIT, ESR1, BRCA1, CDK12, ERBB2, ALK, CHEK1, IDH1, AKT1, ATM, FANCA, BARD1, CHEK2, ARAF, BRIP1, BRCA2, ATR, ABL1, JAK2, IDH2, EZH2, FLT3, FANCL, EGFR, BRAF

Column: 40487_2026_453_MOESM1_ESM.pdf-3-KRAS; 40487_2026_453_MOESM1_ESM.pdf-6-KRAS; 40487_2026_453_MOESM1_ESM.pdf-12-KRAS; 40487_2026_453_MOESM1_ESM.pdf-15-KRAS; 40487_2026_453_MOESM1_ESM.pdf-18-KRAS
Genes (29): PDGFRA, CD274, RARA, SMARCB1, NRAS, PIK3CA, PTEN, RAD51C, MAP2K2, NTRK3, MET, POLD1, NBN, PALB2, MLH1, RAD51B, RAD54L, RAF1, RAD51D, ROS1, POLE, NTRK2, MRE11, NTRK1, RET, NF1, PDGFRB, MAP2K1, PDGFB

Column: 40487_2026_453_MOESM1_ESM.pdf-8-Actionable_Biomarker
Genes (24): BARD1, ESR1, FANCA, ATM, CHEK2, BRCA2, ABL1, CHEK1, FANCL, FLT3, IDH2, ARAF, BRIP1, CDK12, EGFR, EZH2, JAK2, ERBB2, BRCA1, BRAF, AKT1, IDH1, ATR, ALK

Column: 40487_2026_453_MOESM1_ESM.pdf-9-KIT
Genes (30): NTRK1, MET, CD274, RET, PTEN, KRAS, MLH1, POLD1, RAD51B, RARA, RAF1, PIK3CA, RAD51C, RAD54L, PDGFB, PALB2, PDGFRA, ROS1, MRE11, MAP2K1, NRAS, NTRK3, POLE, SMARCB1, MAP2K2, PDGFRB, RAD51D, NTRK2, NBN, NF1
